Gene lists read by software from the paper's tables and supplementary files (Rummagene). Names were converted to human gene symbols, whatever the organism studied; row order is not kept.

Genes (47): TXNRD1 DTYMK MRE11 PSMG2 PSMB8 FOSL1 F11R CRKL DPM3 LIN7C NOC2L UBXN4 PSMD1 ACADM DRG1 PPP6C RAD50 USP7 ADH5 MAGOHB HK2 STRN3 NT5E SMC2 GOSR1 LMAN1 USP9X QTRT1 CLPP IKBIP MFAP1 MACROD1 ESYT2 EMC2 FDPS ATP1B1 MOV10 DDX39B AKR1A1 NEDD8-MDP1 TMOD3 KRI1 CSNK2A1 NDUFB4 SNRNP40 TUBA1B LRRC47
Column: ADVS-7-2002747-s002.xlsx-Shared_protein-Unnamed_0
Caption: Supporting Information  Click here for additional data file

Paper: PMC7675039 (part 3 of 3)
